Gene lists read by software from the paper's tables and supplementary files (Rummagene). Names were converted to human gene symbols, whatever the organism studied; row order is not kept.

Genes (76): ADCY5, APOD, BRIP1, C16orf89, C1QTNF2, C1QTNF7, CDC45, CDC7, CDCA2, CENPK, CGNL1, CLSPN, CRYAB, DAAM2, DACT3, DCN, DDIAS, DLGAP5, DTL, E2F7, ELN, EZH2, FAM110B, FANCA, FMOD, GHR, GREM2, GSTM5, H2AC12, HELLS, HSPA2, HSPB8, INSYN1, KCNK3, KIF11, KIF15, KIF18A, KIF23, KIF2C, KNTC1, LMNB1, LRRN4CL, MCM10, MFAP4, MND1, NCAPG, NDNF, NEGR1, NFATC4, ORC1, PCNA, PDE2A, PLK4, POLE2, POLQ, POLR3G, PPP1R14A, PPP1R3C, RAD51AP1, RAD54L, RFC4, RRM2, SAMD11, SCN4B, SCUBE2, SLC22A17, SMARCD3, SRPX, TCEAL7, TIPE3, TMEM100, TMOD1, TYMS, UHRF1, XRCC2, ZCCHC24
Column: Table1.XLSX-Sheet1-Genes
Caption: Click here for additional data file

Paper: PMC9152153
